Source: Rummagene, which extracts columns of genes from supplementary tables. Genes are given as human symbols even where the study used another organism, and not in the table's order.

Genes (60): A2M ABCB11 ACTA2 ADD3 ARAF ARHGEF11 BRS3 BTBD2 CACHD1 CLDN5 CORT DGKZ DHRS1 DLK1 DSG1 DYNLT5 ERAP2 FARP1 FMOD FN1 FOSB GDF15 GJB1 GORASP2 GP1BB GPNMB HEXB HGF HOXB2 HS6ST3 HSD11B1 HSPH1 IL6 KCNIP4 LBR LMTK1 MDH1 MECP2 MED13L MMP13 MT2A MYB NAP1L1 NEUROD6 PAPPA PDGFRA PENK RAB7A RELN RPL10A SHOX2 SLC2A3 SLC30A3 SLC37A1 SMYD3 SNAP25 TAB1 TUBB2A UNC13A UQCRFS1
Column: ncomms11173-s3.xlsx-Suppl_Table2_customGeneSets_gmt-Unnamed_2
Caption: Supplementary Data 2Brain disorders gene sets and genes. Differentially expressed gene lists were mined from the indicated publication or PubMed identifier (PMID)

Genes (60): ABCA1 ABCC1 ABCC4 ADAMTS1 AK4 AMELX AQP4 CELSR3 CENPB CYB561 DEFB1 DHCR24 ECH1 EIF2B5 ENTPD3 FBXO9 GLRA2 GOLGA4 GPC5 GPR84 HPGDS HTR2C IGFBP5 IL12B KHNYN LASP1 LCT LDOC1 LNX1 MCL1 MRPL46 MT2A NAV3 NDRG1 NHLH2 P2RY12 PIWIL3 RABGGTB RETREG1 RGL1 RIOK1 RPL39L RPS2 SLC16A3 SLC27A5 SLC35D3 SMYD3 SPP1 TMEM108 TNFRSF12A TRIM32 TTR UCHL1 UCN3 UNC5A WDR76 WDSUB1 WIZ ZMYM2 ZNF45
Column: ncomms11173-s3.xlsx-Suppl_Table2_customGeneSets_gmt-Unnamed_3
Caption: Supplementary Data 2Brain disorders gene sets and genes. Differentially expressed gene lists were mined from the indicated publication or PubMed identifier (PMID)

Genes (59): ABCA10 ABCA2 ADORA3 AKR1C1 ANGPTL2 APOC1 BTN3A3 CACNA1A CCR7 CD69 CHRNA2 COX7A2L CSMD1 DCN EGR3 FOXN4 FYN GJB5 GLCCI1 GPR50 GSC2 HGSNAT HMOX1 HNRNPM IFIT3 IGF2 ITIH3 JUN LEPROT LRRC10B LRRC7 LY6S MAP3K1 MARCHF7 MAX MT1E NOL9 NSF NSMF NTSR1 P4HA1 PARK7 PCSK2 PLIN2 PLK5 PPP1R14A PSME3IP1 RAB11FIP5 S100A8 SLC17A6 SMC4 SYF2 TBKBP1 TMEM26 TP53INP2 TPGS2 TTC9B VIPR1 ZMIZ1
Column: ncomms11173-s3.xlsx-Suppl_Table2_customGeneSets_gmt-Unnamed_4
Caption: Supplementary Data 2Brain disorders gene sets and genes. Differentially expressed gene lists were mined from the indicated publication or PubMed identifier (PMID)

Genes (59): ABCB6 ADM ADSS1 AGA AIF1 AKR1C2 ANXA3 ARG1 BICD2 BMPR1B CACNA1G CACNG3 CCL4 CH25H CHRNB2 CLU CRYBG2 CYSLTR1 DNAJB4 ELMO1 ENO2 GPC3 GRM1 HSD11B1L HSPB1 ICAM2 KCNK4 KLHL1 LRP1B MADCAM1 MAP2K2 MFHAS1 MLLT11 MMP12 MMP15 MT1G MYO5B NDUFB8 NOP53 NOS2 OR5D13 PDE1A PNMT PNN PRDM8 PRG4 PRLR PSMB5 RSAD2 SCN4B STAM2 TAFA1 TMEM119 TSPAN18 UST VGF ZDHHC3 ZMYND11 ZNF750
Column: ncomms11173-s3.xlsx-Suppl_Table2_customGeneSets_gmt-Unnamed_5
Caption: Supplementary Data 2Brain disorders gene sets and genes. Differentially expressed gene lists were mined from the indicated publication or PubMed identifier (PMID)

Genes (61): ABCD4 ALOX5AP ANGPT2 ANPEP APOA1 ASPA BEX1 BIRC2 BMF CCN1 CDO1 CFP CNNM2 COL16A1 COPS4 CSMD1 EOMES F8A1 FGF2 FGF21 GKN2 GLIPR1L1 GNPAT ITGA7 KCNK2 LHX5 LINGO1 LRP4 MARK1 MASP1 MICAL3 MKNK2 MMP24 MT2A MTMR10 NFIA NHERF2 NKAIN2 OAS3 OGN OLR1 OOEP PDZRN3 PLCE1 PPP1R17 PTGS2 S100A9 SERPINB2 SLA SLC4A3 SLC6A3 SNX2 STRBP SYT5 TAF6L TMEM258 TNF TUBA1A VPS41 WNK1 YWHAB
Column: ncomms11173-s3.xlsx-Suppl_Table2_customGeneSets_gmt-Unnamed_6
Caption: Supplementary Data 2Brain disorders gene sets and genes. Differentially expressed gene lists were mined from the indicated publication or PubMed identifier (PMID)

Genes (57): ABL1 ACY3 ANGPTL4 APOC1 ATF3 CACNB2 CCN1 CCN2 CD5L CD70 CDK5R1 CEP68 CMTM3 CRH CXCR2 DYNLRB1 ERMP1 FIS1 GADD45A GLS GMCL1 GMPPB GNA13 GRIK1 GRM7 IFIT1 IL1B KIF19 LRRC32 MECP2 MKRN1 MT1B NCF1 NIPAL4 NRBP1 NUP62 OLFM3 PALM PLCD4 PTMS RECK RNASE4 SAP30 SAPCD2 SLC30A3 SLC33A2 SP100 SPR SRGAP2 STAP2 TNFRSF17 TPD52 TPI1 TRIM67 VSNL1 WFS1 ZNF222
Column: ncomms11173-s3.xlsx-Suppl_Table2_customGeneSets_gmt-Unnamed_7
Caption: Supplementary Data 2Brain disorders gene sets and genes. Differentially expressed gene lists were mined from the indicated publication or PubMed identifier (PMID)

Genes (55): A2M ABLIM1 ACE ALOX5 ANXA1 APOC2 ARHGAP29 ATRAID C2CD2L CCNK CD36 COX20 CXCL9 DUSP6 ERBB4 FLNC FOXA2 GABRG2 GDF15 GPR34 GRM3 HCN2 IARS1 IGFBP6 IL20RB ISOC2 ITPKA KCNK1 LYPD6B MACF1 MICAL1 MORC4 MSR1 MYOZ2 NGEF NUPR1 PARVA PFKFB1 PITPNC1 PVALB RCBTB1 REXO1 RTP4 SENP3 SNX29 SPARC STAT5B STX3 SYT13 TATDN1 TMTC1 TRAPPC4 TUBA1A UBB ZNG1A
Column: ncomms11173-s3.xlsx-Suppl_Table2_customGeneSets_gmt-Unnamed_8
Caption: Supplementary Data 2Brain disorders gene sets and genes. Differentially expressed gene lists were mined from the indicated publication or PubMed identifier (PMID)

Genes (59): ABCG4 ACADS ANXA2 ARHGDIB ARHGEF2 ARMCX3 B4GALT6 CABLES2 CRIP1 CRYM CTU2 CXCL2 DEPDC5 DSP ETS1 FEZ1 FEZF2 FGF2 FKBP15 FLT1 GABRQ GCNA GJB2 GRM4 GSTA2 H3C1 HSD17B10 HSP90AA1 HTR2C ITPR1 KCNJ15 KCNJ6 LCK LRP1 MEOX1 MIER1 MLH3 MRPL43 MT1X NEFL NMNAT2 OR2K2 OSM PCDH15 PLAAT3 PMAIP1 PSMA2 RASGRF1 RBM25 SLC14A1 SMPD3 SST SULT1C2 TRIM14 TSPYL5 UNC80 ZBBX ZBTB1 ZNF286A
Column: ncomms11173-s3.xlsx-Suppl_Table2_customGeneSets_gmt-Unnamed_9
Caption: Supplementary Data 2Brain disorders gene sets and genes. Differentially expressed gene lists were mined from the indicated publication or PubMed identifier (PMID)

Genes (60): ACOX3 AEBP1 APC APOLD1 ARC ARL4D ARMCX6 B2M BSN C2CD5 CARNMT1 CBFB CHGB CMTM4 COL8A2 CST7 DCX EFHD1 FAM111A FOS FTH1 GCK GNG3 GPR27 HS3ST2 IGF2R IL1RAPL1 ITIH2 JMJD6 KDR LDLR LPL LRRC19 LRRC25 LTB4R MADD MAPK12 MC2R MPDZ MT1M MVK NEK7 NFASC NYNRIN OR13J1 OR5F1 PCDH15 PF4 PHKG1 PSMD7 RHBDD2 ROBO2 RREB1 SLC17A6 SPMIP11 TNFSF12 TNFSF15 TNIP3 TRIM9 UTP14C
Column: ncomms11173-s3.xlsx-Suppl_Table2_customGeneSets_gmt-Unnamed_10
Caption: Supplementary Data 2Brain disorders gene sets and genes. Differentially expressed gene lists were mined from the indicated publication or PubMed identifier (PMID)

Genes (59): ACAP3 ACRV1 ALOX15 ATG9A ATP2B1 BAG3 BAMBI BCL2A1 BPIFA1 CA4 CACNB3 CEBPD CHRNA4 CHRNA6 CSNK2A2 CTSE CX3CR1 CYP2A6 DBT DCBLD2 DDX17 DNAJA4 FAHD2A FBXL20 FTL GBP5 GPR84 GSTA1 ITGB4 KCNC2 LDHB LRP4 LTBR MAB21L1 MAL2 MYH4 NECTIN4 NR4A3 NUBP1 PCMT1 PLA2G3 PLD1 PMCH PRKN RDH10 RPS14 SEMA4D SERPINB6 SERTAD4 SEZ6 SLC25A3 SPHK2 SSBP3 SSH3 TAB2 TH TRIOBP VWA3B ZNF814
Column: ncomms11173-s3.xlsx-Suppl_Table2_customGeneSets_gmt-Unnamed_11
Caption: Supplementary Data 2Brain disorders gene sets and genes. Differentially expressed gene lists were mined from the indicated publication or PubMed identifier (PMID)

Genes (59): ACVR1B ANO10 APOE BCL6 BLNK BMP6 BSG CBS CD83 CIRBP COX11 CXCL11 DCTN6 DKC1 DLL3 ECM1 EGR2 ENTREP2 GCLC GNG11 GRK4 HAPLN2 HIVEP3 IFI16 IFI44 INPP4B JPH2 KCNIP2 KDM3A KRIT1 MCM3AP MRGPRF NLGN1 NRXN3 NTS OLFML3 OLR1 OR7E24 PALD1 PCSK1 PDCD1LG2 PIK3R3 PLK5 PPP2R1A PSMD13 RPS6KA1 RWDD2B S100A10 S100A8 SBSN SLC29A1 SLC2A1 SLC2A13 SNAP25 SPR SRF TPX2 TSEN34 UBQLN1
Column: ncomms11173-s3.xlsx-Suppl_Table2_customGeneSets_gmt-Unnamed_12
Caption: Supplementary Data 2Brain disorders gene sets and genes. Differentially expressed gene lists were mined from the indicated publication or PubMed identifier (PMID)

Genes (58): ABCA1 ADAM17 ALDH1A2 APLNR ATF3 B3GAT2 BNIP2 BRSK2 BTG2 C1QL2 CA10 CCL3 CIRBP COL1A2 DNAJB1 DSCC1 EEF1A2 ENPP6 EPM2A GCLM GRAP H3-3A IDS ISOC1 JUNB LRP1B LTB4R2 MBP MRAP2 MRPL43 MYOF NCAPG NECAB1 NOTCH4 NPVF NR2C1 OLFM1 PALMD PAQR6 PPARGC1A PRDX1 RNASE1 RPL14 SCG2 SHC2 SLC23A1 SLCO2B1 SMC6 STK38 SVEP1 TCEAL9 THBS1 TIMMDC1 TP53I13 TPO TUBB6 UGT1A3 ZNF385B
Column: ncomms11173-s3.xlsx-Suppl_Table2_customGeneSets_gmt-Unnamed_13
Caption: Supplementary Data 2Brain disorders gene sets and genes. Differentially expressed gene lists were mined from the indicated publication or PubMed identifier (PMID)

Genes (63): ADAM21 ALDH1L1 ANXA2 ASTN1 ATG16L1 CAMKK2 CD40 CD99 CH25H CLASRP CR1L DCTN1 DDN DEPP1 DEUP1 DLX1 DNAJB6 DOCK6 EFEMP1 EGR3 EMD EMILIN2 FAH FAM9A FAT2 FXYD7 GNAI2 GSTM3 HCN2 HK2 JAK1 KLHL6 LRP11 MAL2 NRXN1 POM121 POSTN PTGS1 RORC RPL27 RTRAF SCARB1 SDK1 SEPTIN8 SIGIRR SINHCAF SLAMF8 SLC2A5 SLC38A12 ST8SIA3 STAT5A STEAP1 STMN2 TAFA3 TARM1 TAS2R10 THRA TMEM255B TNS3 UBAC1 WHRN YWHAH YWHAQ
Column: ncomms11173-s3.xlsx-Suppl_Table2_customGeneSets_gmt-Unnamed_14
Caption: Supplementary Data 2Brain disorders gene sets and genes. Differentially expressed gene lists were mined from the indicated publication or PubMed identifier (PMID)

Genes (55): ADAMDEC1 ANKRD55 AQP6 BMP4 C1QA C1R C4B CAMP CAP2 CCL4 CTH CTSH DAD1 DAG1 DCAF7 DCTN1 DLK2 DNM1 EDEM2 EDIL3 EDN1 FABP3 FRMPD4 GABRA5 GADD45A GPX2 GRAMD2B HEPACAM HIVEP3 LGALS3 MYT1 NBPF1 NCAM2 NEK7 NFKBIA NRXN3 PAX1 PJA2 PTPN23 RASL10A RFC5 SEMA3B SIDT1 SLC25A11 SLITRK4 SPG7 SSTR1 STAB1 SYNDIG1L SYTL1 TNF TRIM48 ZBBX ZNF395 ZNF580
Column: ncomms11173-s3.xlsx-Suppl_Table2_customGeneSets_gmt-Unnamed_15
Caption: Supplementary Data 2Brain disorders gene sets and genes. Differentially expressed gene lists were mined from the indicated publication or PubMed identifier (PMID)

Genes (61): ADAMTS9 ALOX12B AMACR ANGPTL4 ARHGAP21 ARHGAP45 ARL4A BORCS7 C1QB C1S CCDC80 CCL8 CD84 CDC42EP2 CLSTN2 CUL2 CXCR4 DIRAS3 DLK2 EDN1 EGR2 EML4 GMEB2 GNA15 GRHPR GSTA1 IER3 ISLR2 KCTD10 LAMC3 LRCH4 LYPLA1 MC1R METRNL MLST8 MYCL NAP1L5 NEK6 NTS NXPH4 OLFM1 OTUD4 P2RY13 PARD3B PHKG1 PNLIP PRAG1 PRP4K RBMS2 RELB RLIG1 ROBO2 SIRPA SLC16A1 SLC24A3 SP100 SRXN1 TNS1 TOMM20 UNC79 ZNF114
Column: ncomms11173-s3.xlsx-Suppl_Table2_customGeneSets_gmt-Unnamed_16
Caption: Supplementary Data 2Brain disorders gene sets and genes. Differentially expressed gene lists were mined from the indicated publication or PubMed identifier (PMID)

Genes (57): ACVR1C ADCY2 ADRA2C AQP1 ATRAID C5AR1 CACNG2 CALCOCO1 CDV3 CLCN7 CNTN6 CRYBB1 CSPG4 DENND5A DLGAP2 DUSP1 EIF2B1 ESR2 FABP4 FMO1 GABRA1 GATA3 GPR146 GSDMD GSTA4 HOATZ HS3ST6 HSPB8 ICAM2 IFITM3 IL1B IL4I1 JUNB MAL MCF2L MICU3 MSI2 MTHFD2L NALF2 NCKAP5 NLGN3 NME4 NPAS3 PRKCB RASD1 RBM12 RPL15 RTF2 RUNDC3A SLAMF7 SLC22A6 SLCO2B1 SNAP25 TNFRSF11B VIPR2 YWHAB YWHAE
Column: ncomms11173-s3.xlsx-Suppl_Table2_customGeneSets_gmt-Unnamed_17
Caption: Supplementary Data 2Brain disorders gene sets and genes. Differentially expressed gene lists were mined from the indicated publication or PubMed identifier (PMID)

Genes (60): ACTA2 ADCY3 ADIRF AFAP1L1 ANO3 BMP5 C3AR1 CADM2 CD200R1 CHODL CLEC3B CLIP3 COPS3 CYBB DCTPP1 DLGAP1 DMTN ERICH2 F5 FAM135B GDF5 GSTM1 HPGD IER2 INA KANK3 KRTAP8-1 LRRFIP1 MOG NDST3 NR4A2 OR7E24 PHB1 PLAU PLK1 PLPPR1 PNMA2 PRRC2A PTGES3 PXDC1 RPS4X SALL3 SAMD14 SATB2 SLC14A1 SLC30A10 SLC61A1 STXBP6 SURF4 TMEM163 TMEM86A TREM2 TRHR TRIM2 TTC28 VEGFA WDR54 ZFP91 ZNF436 ZNF649
Column: ncomms11173-s3.xlsx-Suppl_Table2_customGeneSets_gmt-Unnamed_18
Caption: Supplementary Data 2Brain disorders gene sets and genes. Differentially expressed gene lists were mined from the indicated publication or PubMed identifier (PMID)

Genes (58): ADA ADCY7 ARPP19 BEX1 CAPG CCAR2 CCL2 CPNE9 CTNNA2 CYP46A1 DOCK6 DRD2 EDNRB EGR1 ELOB ENC1 FGF11 GPR88 GSTM3 HDHD2 HOXB5 HPCA IL20RB INPP5D ITGB3 KCNS2 LGALS3 LINGO2 MATN4 MMS22L NID1 NPY NUCB2 OPRK1 PAGR1 PDE1A PIGF PLOD2 PLPP4 RAP2A RCN2 RNPC3 RPIA SEMA3C SERPINA3 SH3GL1 SLC19A3 SLC6A11 SLC6A13 SLCO3A1 SNRPD3 SNX29 STAMBPL1 STMN2 TRMT44 VAT1 WFDC2 ZNF326
Column: ncomms11173-s3.xlsx-Suppl_Table2_customGeneSets_gmt-Unnamed_19
Caption: Supplementary Data 2Brain disorders gene sets and genes. Differentially expressed gene lists were mined from the indicated publication or PubMed identifier (PMID)

Genes (58): ADAP2 ADCY1 ADD3 APOD ASL ATP1A3 ATP1B1 BICC1 CASP1 CD300LB CD44 CEMIP2 CUX2 CXCL3 DOC2A ECEL1 ENTREP1 F3 FBXO32 FCGBP FCGR1A FGFR3 GFI1B GSTP1 HES2 ICAM2 IER3 ITGAX KIF1C MMP17 MROH1 NLK NXPH1 OPRK1 PCDH9 PDGFRB PRKN RALGPS1 RFLNB RGS4 SAP30 SERPINA1 SF3A1 SHANK2 SLAMF6 SLC25A5 SP6 SPATA9 SPOCK3 STEAP3 SYT1 TBC1D9B THOC7 TMEM119 TMEM39B TMTC2 TUBB2B YAF2
Column: ncomms11173-s3.xlsx-Suppl_Table2_customGeneSets_gmt-Unnamed_20
Caption: Supplementary Data 2Brain disorders gene sets and genes. Differentially expressed gene lists were mined from the indicated publication or PubMed identifier (PMID)

Genes (55): ACADM ADH1B ANOS1 AP1G2 APOD ASTN2 C1QA CASR CCR1 CD69 CD93 CLIC5 CNKSR3 COPS5 CXCR4 CYBC1 DCLRE1A ELFN1 EXOSC10 FGF12 FSD1 GADD45G GNG3 GPRIN1 GSN HK2 HMOX1 HPGD INSIG1 KIRREL2 LCN9 MDH1 NCOR2 NPHP1 OAS2 PDX1 PEBP1 PENK PID1 PRKCQ RIN1 ROBO2 RPL31 RTN1 S100A10 SENP2 SGCE SHROOM2 SLC16A4 SLC4A4 SPHK1 SPRY4 TCP11L1 TRAF5 TSN
Column: ncomms11173-s3.xlsx-Suppl_Table2_customGeneSets_gmt-Unnamed_21
Caption: Supplementary Data 2Brain disorders gene sets and genes. Differentially expressed gene lists were mined from the indicated publication or PubMed identifier (PMID)

Genes (56): ACTR1A AEBP1 AHNAK ASPHD1 ATG9B BDNF CD14 CD300LB CDH5 CDV3 CLEC16A CNTNAP2 CREBBP CYFIP2 DDIT3 DOC2B DSTYK F11R FGFR1 GALNTL6 GBP4 GDA GDPD2 HBD HNRNPH2 INSL6 IRF8 JADE1 KCNK4 KIF5C KRT16 MAP9 MXD4 NOSTRIN NPTN NSL1 NTF3 NTNG1 OR4A15 PDLIM2 PFN2 PLA2G4A PLAAT1 PLSCR4 RAB3IL1 RPL27 RPS18 SLC5A7 SLFN5 SQLE TLE5 TPRKB TRMT2B UGDH VBP1 VPS37C
Column: ncomms11173-s3.xlsx-Suppl_Table2_customGeneSets_gmt-Unnamed_22
Caption: Supplementary Data 2Brain disorders gene sets and genes. Differentially expressed gene lists were mined from the indicated publication or PubMed identifier (PMID)

Genes (56): ADRB2 AFM AQP4 ARL4D ATP5F1A C1orf35 CAVIN2 CCL4 CD163 CDKN1A CEBPD CELF4 CSMD3 DCAF1 DDX3Y DKK2 DRD5 EDIL3 EGR2 ELMO1 FAM135B FAN1 FRMD4A GCNT1 GIP HAS2 HOOK1 IFI44L KCNJ3 LEPROTL1 MAFG MAPK8IP2 MORF4L2 MYT1L NELL2 NOL3 OAS3 OR5P3 P4HA2 PPP1R3C PRR18 PTGIS RAB13 RFWD3 RMND5B SERPING1 SLC12A5 SLC35D3 SLC7A11 SLITRK1 SPATA12 SSBP3 STXBP1 TBL1X TMX2 VKORC1L1
Column: ncomms11173-s3.xlsx-Suppl_Table2_customGeneSets_gmt-Unnamed_23
Caption: Supplementary Data 2Brain disorders gene sets and genes. Differentially expressed gene lists were mined from the indicated publication or PubMed identifier (PMID)

Genes (54): ADAM15 AGMAT AIF1 ARF3 ARL15 C7orf25 CD300A CD68 CEBPB CEBPD CELF6 CHSY3 COL1A1 CXCL13 CXCL2 CYP27C1 FGF13 FOS GABRA1 GCNT1 GRHL1 GRIA2 HLA-DQB1 HSPB1 IL20RB INF2 IVNS1ABP LRRTM2 MAP3K5 ME1 MT1X MTSS1 NEUROD6 NKG7 PARP1 PCDH8 PDE6H PERP PHB1 PLA2G15 PMPCB PRRG3 PTCD2 PTGIS RAD23A RRAS SHC4 SIDT2 SLC12A2 SLC17A6 SLC9A1 TENM1 TRIM72 ZNF319
Column: ncomms11173-s3.xlsx-Suppl_Table2_customGeneSets_gmt-Unnamed_24
Caption: Supplementary Data 2Brain disorders gene sets and genes. Differentially expressed gene lists were mined from the indicated publication or PubMed identifier (PMID)

Genes (52): AGPAT2 ATP6V1A C1QB CAMK2N2 CBX7 CD44 CD47 CD53 CEBPD CKS2 CPNE1 CRTC1 CXCL16 DCN DISC1 DUSP5 ECSCR ENTPD2 FLRT3 ISG15 ITPR2 KIF21A LILRB4 LMO3 MAGI3 MEST MYCT1 NIBAN2 NPY2R NQO1 NXPH4 OR52K1 OR8H1 PDLIM5 PPP1R15A PRKDC PSMB8 SCD SERPINB2 SERPINE1 SESN1 SLC7A14 SLC9A8 SMOC1 SUGP2 TGM2 TMEM210 TPPP3 VAMP2 VASH1 VSTM2A ZFP36L2
Column: ncomms11173-s3.xlsx-Suppl_Table2_customGeneSets_gmt-Unnamed_25
Caption: Supplementary Data 2Brain disorders gene sets and genes. Differentially expressed gene lists were mined from the indicated publication or PubMed identifier (PMID)

Genes (55): AGRN ARF3 ARHGAP8 CCDC27 CCL3 CD74 CD81 CEP192 CFH CH25H CLEC7A COL1A2 COQ5 CXCL11 DAD1 DEPP1 EGFR EMID1 EPHA1 FAM135B FOSL1 FYN GADD45B GALK2 GCH1 GPRIN3 GREM2 GRM2 HEPH HYAL2 IL1RAPL2 LILRA3 MGST1 MSR1 MX1 NEFH NEFL NPAS4 NQO2 PNP RASGRP3 RBPMS RIMS1 RNF122 SLC25A37 SRCIN1 SS18L1 TBC1D9B TNFRSF25 TRPC6 TTC7A UPF3B VOPP1 VWA1 YKT6
Column: ncomms11173-s3.xlsx-Suppl_Table2_customGeneSets_gmt-Unnamed_26
Caption: Supplementary Data 2Brain disorders gene sets and genes. Differentially expressed gene lists were mined from the indicated publication or PubMed identifier (PMID)

Genes (50): AGTR1 ANKRD37 AP4E1 BTBD10 CALB1 CC2D1A CDK4 CHI3L1 CPVL DKK3 DRD2 DTNA EIF4A2 EPHA5 FAM135B FAM184B GPC3 GRIN2A GSTM1 HCK HSCB IFI27 LAG3 LIF LIMS2 LINGO2 NBEAL1 NOL3 NPY NR4A1 OGFRL1 PAK2 PARK7 PARP12 PCOLCE PPP1R14C PRDX1 PTX3 RLBP1 RSL24D1 SDHB SERPINB1 SLC10A4 SLC32A1 SNN SYN1 TCF7L1 THOC5 TRIB3 WASF1
Column: ncomms11173-s3.xlsx-Suppl_Table2_customGeneSets_gmt-Unnamed_27
Caption: Supplementary Data 2Brain disorders gene sets and genes. Differentially expressed gene lists were mined from the indicated publication or PubMed identifier (PMID)

Genes (48): ALDOA APRT BST2 CA4 CA5A CENPB CH25H CHSY1 CLSTN2 COCH COPS2 CREG1 CRH CSMD1 CYP1B1 DCAF12L1 ECI2 EEF2K EIF4EBP1 ERN2 FKBP4 GNAS H4C3 HES5 HEXIM1 HMHB1 IGF1 LTF MAPK4 ME3 NELFCD NRG3 OTX1 PARVB PHYHIP PRDX6 RAB28 RPS21 SAMD4B SLC12A5 SOX18 SRF TAF1D TBR1 THOC5 TNFAIP3 TRIM67 ZNF385D
Column: ncomms11173-s3.xlsx-Suppl_Table2_customGeneSets_gmt-Unnamed_28
Caption: Supplementary Data 2Brain disorders gene sets and genes. Differentially expressed gene lists were mined from the indicated publication or PubMed identifier (PMID)

Genes (48): AK1 CCNO CELF6 CHN2 CITED1 CLDN5 CPLX2 CRB1 CSF1R DUSP1 EEF1E1 EHD2 EPHA7 GAL3ST4 GEM GPC5 IL33R INSL6 LYPD6 MT3 NWD1 PDXK PLEK2 POU2F1 PRND PRPF19 PSMA3 PTAFR PTPN12 RGS9 SCG5 SLC32A1 SLC45A3 SPINK8 STAMBPL1 STAT4 TBC1D9B TCEAL6 TLK1 TM9SF1 TMEM196 TMSB10 TUBB2A UQCRC1 URB2 VIM YTHDC1 ZBBX
Column: ncomms11173-s3.xlsx-Suppl_Table2_customGeneSets_gmt-Unnamed_29
Caption: Supplementary Data 2Brain disorders gene sets and genes. Differentially expressed gene lists were mined from the indicated publication or PubMed identifier (PMID)

Genes (52): ADAM33 ADAMTSL1 AK2 ANG ANKRD45 ANXA11 ASCC2 ATP13A4 ATP5F1B BEX3 CARNS1 CD300A CHN1 CLEC2B CPA1 CSK CTDSP2 CTSS DLX2 DOK4 EMP1 FN1 GRM7 GSTA4 HPS3 ID1 LHFPL3 MACROD2 MED13 MOGAT1 MT-ND4 MYO10 NCAN NEUROG3 NPAS4 NR4A2 PKNOX1 PPP2R3A PSMA1 PTGES PTGS2 RALYL RHOT2 RNF19B SEMA4F SH3BGR SLC15A3 SNN ST3GAL6 TIMMDC1 USP6NL VIP
Column: ncomms11173-s3.xlsx-Suppl_Table2_customGeneSets_gmt-Unnamed_30
Caption: Supplementary Data 2Brain disorders gene sets and genes. Differentially expressed gene lists were mined from the indicated publication or PubMed identifier (PMID)

Genes (48): ADAMTS10 AKAP1 ALDOB ATP5F1A C11orf68 C4B CLIC1 CLN3 CMTR1 CSRP2 CX3CR1 CYBB DSC3 ENPP3 F5 FAM163B GAP43 GCLM HIGD1B IQGAP2 IRF5 KCNIP4 KCNN3 LYZ MAST1 MEF2C MKNK2 MYT1 NPAS4 OPALIN PDS5B PELI1 PLAU PLK3 RAB9A RXRA STRN THSD7A TMEM178A TRIM51 TXNIP UBB UBE2H UROD VHL ZFP36L1 ZFYVE28 ZNF780A
Column: ncomms11173-s3.xlsx-Suppl_Table2_customGeneSets_gmt-Unnamed_31
Caption: Supplementary Data 2Brain disorders gene sets and genes. Differentially expressed gene lists were mined from the indicated publication or PubMed identifier (PMID)

Genes (49): AHNAK AKAP13 ARC ARPC1B ARSG BBX BDNF BOK C19orf81 CACNA1G COL4A1 CSNK1G1 CST1 CXCL10 CXCL5 CYBA EBF3 EFNA1 FAM50B FLT1 GABRB3 GLRB GPR21 GRIA3 KCNN3 KDM2B MYRIP NAB2 NDUFAB1 PAK1 PDE8A PTX3 RNF31 RPL24 RTN4 RYR3 S100A6 SCN3B SLC25A11 SLC3A1 SPI1 SSTR2 TBP TM4SF1 TNFSF10 TRIM66 UBE2L3 WDSUB1 YBX2
Column: ncomms11173-s3.xlsx-Suppl_Table2_customGeneSets_gmt-Unnamed_32
Caption: Supplementary Data 2Brain disorders gene sets and genes. Differentially expressed gene lists were mined from the indicated publication or PubMed identifier (PMID)

Genes (47): ADARB2 ADORA3 AIFM3 AIMP2 AKAP9 ATF3 BCL11A C1QL1 CACNA1E CAPNS1 CD34 CD59 CHST3 COL4A2 CST1 CXCL1 CYFIP1 FGR FTL GABARAPL1 GAL3ST4 IL1B KDM3B LMTK1 MALL PCSK2 PEX11A PNPLA3 PRMT8 RALGPS1 RHOQ RRAS2 S1PR3 SAT1 SCG5 SELPLG SERP1 SLC66A2 SMYD2 SORCS2 SSH2 STAT2 STRN4 TMSB10 VWA3B WDCP ZNF101
Column: ncomms11173-s3.xlsx-Suppl_Table2_customGeneSets_gmt-Unnamed_33
Caption: Supplementary Data 2Brain disorders gene sets and genes. Differentially expressed gene lists were mined from the indicated publication or PubMed identifier (PMID)

Genes (49): ADAP1 ADORA2A AIFM2 AKR1C2 CACNA2D2 CALCOCO1 CCR5 CDIP1 CDK14 COL3A1 COLEC12 CRHR1 CSF2 CTNNA2 CYCS DCXR DMRT2 EGFL7 EGR2 FBXW8 FMNL2 GPR88 GPX3 GRID2 HCRTR1 KAT5 LGALS1 LIX1 METAP2 NAPEPLD OLFML2B PARVB PARVG PPM1E RPS15A RRM2B SASH3 SCN10A SERTAD4 SLC22A25 SLC6A15 SNAP25 SOCS1 SOD1 SYNGR3 TKT TMEM179 TMEM216 TNC
Column: ncomms11173-s3.xlsx-Suppl_Table2_customGeneSets_gmt-Unnamed_34
Caption: Supplementary Data 2Brain disorders gene sets and genes. Differentially expressed gene lists were mined from the indicated publication or PubMed identifier (PMID)

Genes (48): AKR1C3 ANXA5 APOC2 BTG1 C14orf132 C1QTNF1 CACNG3 CLSTN2 CNIH3 COXFA4 CP DCN DSE ESRRB FBXO16 FSTL1 GHR GPC6 HIVEP1 JMJD8 KANK3 KCTD4 MAST2 MEGF11 NOCT PGLYRP1 PHPT1 PLEKHB1 PLTP PTHLH PXK RBM4B RHBDD1 S1PR3 SCG2 SELPLG SEMA5A SHLD3 SLC10A4 SLC25A22 SLIT3 SOX9 SRXN1 SYT1 TMEM14C TPRG1L TRIM39 ZFP36
Column: ncomms11173-s3.xlsx-Suppl_Table2_customGeneSets_gmt-Unnamed_35
Caption: Supplementary Data 2Brain disorders gene sets and genes. Differentially expressed gene lists were mined from the indicated publication or PubMed identifier (PMID)

Genes (49): ABCD2 ADK AKT3 ALMS1 ALOX12 ATP13A2 BSG CD44 CNTN5 COL4A5 CPSF7 CRISPLD2 CYTIP DPYSL5 DRAXIN ELF4 ERBB4 FAM3C FNBP1 FOSB GFOD1 GSTA3 KIAA0319 LDB2 MME MMP13 NCALD NLGN1 NR2C1 NRGN PCMT1 PER3 PGAP6 PGM2L1 RASD2 RFTN2 RING1 RLN2 SLC35F2 SPINT1 SPNS1 SS18 TAS2R13 TBXAS1 TCAF1 TSBP1 VAMP8 VCPIP1 WNT7A
Column: ncomms11173-s3.xlsx-Suppl_Table2_customGeneSets_gmt-Unnamed_36
Caption: Supplementary Data 2Brain disorders gene sets and genes. Differentially expressed gene lists were mined from the indicated publication or PubMed identifier (PMID)

Genes (44): ADRB1 ALDH1A2 APBA3 BAIAP2 BBS7 BTBD2 C12orf75 CDADC1 CDC37L1 CDKN2B CLTC COBLL1 DCC EMP3 FAM135B FZD10 GFAP HAO2 ID4 IL6 INSC KANK4 KCNH3 LNX1 MX2 NEFM NSD1 PECAM1 PLCXD3 RPP25L SDC3 SLC10A4 SNX4 STC1 TLR2 TMEM198 TUBA4A TXN UQCRC2 VAMP5 VTN YBX3 ZNF362 ZNF75D
Column: ncomms11173-s3.xlsx-Suppl_Table2_customGeneSets_gmt-Unnamed_37
Caption: Supplementary Data 2Brain disorders gene sets and genes. Differentially expressed gene lists were mined from the indicated publication or PubMed identifier (PMID)

Genes (46): ALDH3A2 BASP1 BCAR3 BNIP3 CAMSAP3 CDK5 CFAP74 CRYAB CSPG4 DENND1B DLX1 DUSP22 DYRK4 EMP1 EVI2B FRMD3 GPR158 GPR84 GRB10 GYG1 H4C3 HLA-DRB1 HMGXB3 HTR1B ICOSLG IFITM2 IL27 INTS4 LAMA2 LRIG1 MAP3K1 MIGA1 NIBAN1 OLFM1 P2RY6 PDCL3 RPRM RTL3 SPHK2 SPSB2 SYT2 TMEM130 TMEM150A TNS1 TXNRD1 VAMP8
Column: ncomms11173-s3.xlsx-Suppl_Table2_customGeneSets_gmt-Unnamed_38
Caption: Supplementary Data 2Brain disorders gene sets and genes. Differentially expressed gene lists were mined from the indicated publication or PubMed identifier (PMID)

Genes (46): A4GALT ACAT1 ALCAM ALMS1 ALPL ARHGAP21 ARMH4 ATP2B2 CACNG4 CDH10 CHUK CRYM CXCL2 DVL1 ELOVL6 ENDOD1 FAM133B FASTKD2 FCER1G GABRA5 HSPA1L ITGAV KIF5A KRABD3 MFAP4 MLC1 NAT8 NPPC NRG3 NT5DC2 OLR1 OSMR PCP4 PGM5 PIF1 PSMC3 RAF1 RPS6KA4 SGMS1 SMOX STAC2 TNFRSF17 TUBB3 TYROBP UGT1A1 VSNL1
Column: ncomms11173-s3.xlsx-Suppl_Table2_customGeneSets_gmt-Unnamed_39
Caption: Supplementary Data 2Brain disorders gene sets and genes. Differentially expressed gene lists were mined from the indicated publication or PubMed identifier (PMID)

Genes (45): ACTL7A AMOTL2 ATP2B2 ATP8A2 ATRN BHLHE40 C3 CARD19 CDA CFAP90 CHRDL1 CNFN CYP1B1 FCGBP FLT1 GABARAPL2 GALNT13 GKAP1 GNAI2 GRIN3A KCNC4 KCNE4 LEFTY1 LIPH LYZL6 MAP1A MPPE1 NDUFA5 NKG7 PLEKHF1 POLDIP3 PPFIA1 PRDX2 PSMC3IP PVALB RRAGA RTN4RL1 SHANK2 SUV39H1 SYT4 TRAK2 TTR UGT1A6 VGF WDR59
Column: ncomms11173-s3.xlsx-Suppl_Table2_customGeneSets_gmt-Unnamed_40
Caption: Supplementary Data 2Brain disorders gene sets and genes. Differentially expressed gene lists were mined from the indicated publication or PubMed identifier (PMID)

Genes (46): AIFM3 AMPD3 ATP2B3 ATRNL1 BBX BHLHE22 BRINP3 C11orf71 CCDC28B CCN1 CCSER1 CEMIP2 CLDN11 CRIP1 CSK EGR1 EIF2AK2 ELF1 ERRFI1 FCGR1A FRMPD4 FSBP IGFBP2 LZTFL1 MECOM NOTCH3 NRG1 NRG3 OR14C36 PNMA3 RIMS2 RPS20 SRSF9 STT3A SYNE2 TBX2 TIE1 TMEM119 TNR TRAK1 UGT2B7 UPP1 VWA3B XPNPEP2 ZER1 ZIM2
Column: ncomms11173-s3.xlsx-Suppl_Table2_customGeneSets_gmt-Unnamed_41
Caption: Supplementary Data 2Brain disorders gene sets and genes. Differentially expressed gene lists were mined from the indicated publication or PubMed identifier (PMID)

Genes (36): ACVR2A ADGRB3 AFAP1 AMN ANGPT1 CAP1 CAP2 CBFA2T2 CD163 CHGB CRYBA4 DAPP1 DCN FHIP2B GALNTL6 GBP2 GCC2 GNPTG GRM7 INPP5J KREMEN2 LIAS LIX1L MCU MDFIC NEFH OLR1 PCDHB1 PRSS16 RAB8A RETREG2 SCN2A SOWAHA SZRD1 TBC1D2B XAF1
Column: ncomms11173-s3.xlsx-Suppl_Table2_customGeneSets_gmt-Unnamed_42
Caption: Supplementary Data 2Brain disorders gene sets and genes. Differentially expressed gene lists were mined from the indicated publication or PubMed identifier (PMID)

Genes (37): A4GALT ABCA5 ABHD16A ANGPTL2 ASB10 C2CD4C CABP7 CCT6A CHST15 CLASRP CLVS2 DCC DDR2 ETS1 FCGR2A HBEGF ICAM5 IGFBP5 IRF7 LINGO2 MAPK8IP1 NFXL1 NXPH4 OASL PER1 PRKCB PSMD4 RCAN2 SCO1 SLC10A5 SPRR1B STOM TAF1B TPBG TUBB2B ZBTB33 ZNF496
Column: ncomms11173-s3.xlsx-Suppl_Table2_customGeneSets_gmt-Unnamed_43
Caption: Supplementary Data 2Brain disorders gene sets and genes. Differentially expressed gene lists were mined from the indicated publication or PubMed identifier (PMID)

Genes (36): ANO3 ANP32B BPGM BTBD7 COMMD6 COX5A CRISP3 CYP2S1 DNAJB1 EFHB ENAH FCGR3B IL33 JAM2 KCNF1 KCNQ3 LMO7 MT-CO2 NECAP2 NKAIN2 PDLIM1 PIK3IP1 PLEKHG3 POMGNT2 RIOX2 RTL8C SAMSN1 SH3PXD2B SNAPIN ST8SIA1 TENT5C TRADD TUBB6 WSCD2 ZGLP1 ZNRD2
Column: ncomms11173-s3.xlsx-Suppl_Table2_customGeneSets_gmt-Unnamed_44
Caption: Supplementary Data 2Brain disorders gene sets and genes. Differentially expressed gene lists were mined from the indicated publication or PubMed identifier (PMID)

Genes (33): ADAM11 ADCY4 ANO3 ANXA1 BNIP3 CEBPB CH25H COL4A1 CYTH1 DCAF13 DUSP1 FAM81A FKBP1B GP9 GPR6 GSN INVS LOX LTBP2 MEMO1 MET MGAT4B PCDH11X RALGDS RIMBP2 RTN1 SELENOV TENM2 TMEM106C VWA5A WLS ZNF665 ZNF804A
Column: ncomms11173-s3.xlsx-Suppl_Table2_customGeneSets_gmt-Unnamed_45
Caption: Supplementary Data 2Brain disorders gene sets and genes. Differentially expressed gene lists were mined from the indicated publication or PubMed identifier (PMID)

Genes (31): ANXA2 ASB15 CAMK2A CAMKV CCDC28B CCK CCN1 CPNE1 DDRGK1 DPYSL3 ECM2 EPHX4 FPR1 HJURP HSF1 IFT57 MSN NDUFB2 NDUFB5 NET1 NRP1 NRXN1 PHF11 SCN2A SLC29A1 SMARCA2 TAC1 THOC5 TMEM204 UNC13D ZNF319
Column: ncomms11173-s3.xlsx-Suppl_Table2_customGeneSets_gmt-Unnamed_46
Caption: Supplementary Data 2Brain disorders gene sets and genes. Differentially expressed gene lists were mined from the indicated publication or PubMed identifier (PMID)

Genes (32): ABHD12B ANAPC1 AOC2 ATP6V1E1 BIN1 C14orf39 CALHM6 CAMKK2 DLK1 ELMOD1 EMP1 FAM163B FYB1 GLIS3 IFNG IFT54 IRX6 MDFIC MIER2 MYL10 NCOA6 PHF11 PITPNA PPP2R5D RBM22 SIX4 SMYD3 SNX20 STBD1 VGF ZNF609 ZNF644
Column: ncomms11173-s3.xlsx-Suppl_Table2_customGeneSets_gmt-Unnamed_47
Caption: Supplementary Data 2Brain disorders gene sets and genes. Differentially expressed gene lists were mined from the indicated publication or PubMed identifier (PMID)

Genes (31): ADAMTS4 AP1B1 ATP5F1B CCNA2 CDH13 CIDEA CRACDL CSPP1 ENG ERCC2 FBXO3 GLRA1 GNB3 GPX1 JAM2 KCTD11 NME5 P2RY11 P2RY13 PLXNC1 PPM1D PPP2R5D PRCP PTH1R SEZ6 SRGAP3 SYNE2 TMEM130 USP47 ZC3HAV1 ZNF212
Column: ncomms11173-s3.xlsx-Suppl_Table2_customGeneSets_gmt-Unnamed_48
Caption: Supplementary Data 2Brain disorders gene sets and genes. Differentially expressed gene lists were mined from the indicated publication or PubMed identifier (PMID)

Genes (31): ABCB9 AP3S2 ATG3 BEX4 CAMK4 CHRNA3 EPAS1 FHIT GRN IFITM3 KCNK17 KCTD20 KLHL22 LDHB LRRC7 MDFI MLLT3 NCOA1 PPP5C PRCP PRKCD PRR11 RBP4 RNF122 SMG5 STAP2 UBXN8 VHL VSTM2B VWA5A ZNF107
Column: ncomms11173-s3.xlsx-Suppl_Table2_customGeneSets_gmt-Unnamed_49
Caption: Supplementary Data 2Brain disorders gene sets and genes. Differentially expressed gene lists were mined from the indicated publication or PubMed identifier (PMID)

Genes (34): ABCB9 ADAMTS1 ADCY2 APBA3 ASPH ATP6V0D2 BZW2 C11orf42 C22orf23 CAMK2D CCNK CLEC16A CXCL10 DGKI EDAR FGFRL1 GABRE GYPC KCTD20 LRFN2 MOGS NAT1 NIBAN1 NR2F1 OR13A1 POU2F2 PROX2 SIGLEC1 SIK2 SLC9A5 SOX9 TMEM237 TMTC4 TUBB6
Column: ncomms11173-s3.xlsx-Suppl_Table2_customGeneSets_gmt-Unnamed_50
Caption: Supplementary Data 2Brain disorders gene sets and genes. Differentially expressed gene lists were mined from the indicated publication or PubMed identifier (PMID)

Genes (33): APC2 APP ATP6V0D2 BAZ2B BNIP2 C3 CALN1 CCDC63 CDH9 CHM CREBBP FGFR2 GTSF1 HCK HSPD1 IL16 INSM1 LYRM1 MACROD2 MT1M MYOF NDUFA5 NFKBIZ OSGIN1 PCDHB8 PHAX POLR1H PRRT3 PURG SDF2 SLC6A7 SYT1 TSPAN17
Column: ncomms11173-s3.xlsx-Suppl_Table2_customGeneSets_gmt-Unnamed_51
Caption: Supplementary Data 2Brain disorders gene sets and genes. Differentially expressed gene lists were mined from the indicated publication or PubMed identifier (PMID)

Paper: PMC4821887 (part 1 of 8)
